Paper: PMC7353744
Source: Rummagene, which extracts columns of genes from supplementary tables. Genes are given as human symbols even where the study used another organism, and not in the table's order.

Column: 13148_2020_Article_896.nxml--Gene
Caption: whose altered DNA methylation profiles have been associated with the pathogenesis of T2DM (Table **1**)  List of T2DM-associated genes and their methylation statusInsRatHumanPDX-1PPARGC1AFOSL2PTPN1SLC30A8IGF-1IGFBP-1IGFBP-7GCKMCP-1TP53BRCA1SCARA3PRDX2PRKCZGIPRPTPRDMousePDK4PPARGABCG1PHOSPHO1TXNIPSREBF1EXOC3L2CDKN1APDE7BSEPT9SLC2A2DVL1HIST1H4DLOXL2SLC1A5FTOMSI2NR4A1
Genes (34): ABCG1, BRCA1, CCL2, CDKN1A, DVL1, EXOC3L2, FOSL2, FTO, GCK, GIPR, H4C4, IGFBP1, IGFBP7, LOXL2, MSI2, NR4A1, PDE7B, PDK4, PDX1, PHOSPHO1, PPARG, PPARGC1A, PRDX2, PRKCZ, PTPN1, PTPRD, SCARA3, SEPTIN9, SLC1A5, SLC2A2, SLC30A8, SREBF1, TP53, TXNIP
